Gene lists read by software from the paper's tables and supplementary files (Rummagene). Names were converted to human gene symbols, whatever the organism studied; row order is not kept.

Genes (6): ANK2, KCNE2, CAV3, SCN4B, KCNH2, SCN5A
Column: 1750-1172-3-18.nxml--LQTS_subtypes
Caption: Following the identification, in **1**  Long QT syndrome (LQTS) subtypes, disease-associated genes and prevalenceKCNQ1KCNH2SCN5AANK2KCNE1KCNE2KCNJ2CACNA1cCAV3SCN4B

Genes (9): KCNJ2, SCN4B, KCNE1, KCNH2, KCNQ1, ANK2, SCN5A, CAV3, KCNE2
Column: 1750-1172-3-18.nxml--Gene
Caption: Following the identification, in **1**  Long QT syndrome (LQTS) subtypes, disease-associated genes and prevalenceKCNQ1KCNH2SCN5AANK2KCNE1KCNE2KCNJ2CACNA1cCAV3SCN4B

Paper: PMC2474834
